Paper: PMC3246116
Gene lists read by software from the paper's tables and supplementary files (Rummagene). Names were converted to human gene symbols, whatever the organism studied; row order is not kept.

Column: v1.xml-Table_2-Symbol
Genes (13): SOCS1, STAT3, IRF7, TBK1, RB1, STAT1, STAT2, IL27, XBP1, FAS, CASP1, CHUK, IRF5
